Paper: PMC10911669
Source: Rummagene, which extracts columns of genes from supplementary tables. Genes are given as human symbols even where the study used another organism, and not in the table's order.

Column: can-18-1670.nxml-Table_2-Unnamed_1
Genes (19): RAD50, TP53, ERCC2, RAD51C, BRCA2, NBN, RAD51, CDH1, BRCA1, FANCI, MLH3, ATM, MLH1, HMMR, FANCE, PALB2, MSH6, CHEK2, FANCA

Column: can-18-1670.nxml-Supplementary_Table_S2-P_LP
Genes (18): PALB2, BRCA1, CDH1, BRCA2, RAD51C, FANCE, NBN, CHEK2, HMMR, ERCC2, ATM, RAD51D, MRE11, MLH1, MSH6, RAD50, FANCA, FANCI

Column: can-18-1670.nxml-Supplementary_Table_S3c-Gene
Genes (5): HMMR, CHEK2, RAD51D, ATM, TP53
